Paper: PMC13640508 (part 2 of 2)
Gene lists read by software from the paper's tables and supplementary files (Rummagene). Names were converted to human gene symbols, whatever the organism studied; row order is not kept.

Column: pr6c00493_si_002.xlsx-SP3_TOF-PG_Genes; pr6c00493_si_003.xlsx-SP3_TOF-PG_Genes
Genes (609): CPB2 ALDH1A1 APMAP TMEM200C NIF3L1 CORO1C FCGR3A PTPRM CSRP1 FGA MRC1 LBP SERPINC1 FCGR3B GSR GOT1 STX7 CALML5 GLIPR2 IGFBP7 MAPRE1 MYH9 PTPRG APP ITIH2 F12 CD46 PIGR BCHE VAT1 C4B LDHA GANAB MAPRE2 RNH1 CFAP73 TKT CAT CILP ENPEP TUBB1 PDGFRB FERMT3 POSTN HSP90B1 TAGLN2 MAN1A1 B2M PLG H6PD EXT2 B4GALT1 PTPRB VASP RNASE1 CPQ APOH SERPINF2 FLT4 AGT APOF LAMB2 GPLD1 ALDOC CORO1A RAB1B FETUB TXNL1 ITIH3 FLNA PRDX6 PON1 PARK7 TWF2 ALCAM GPX3 C4A PEBP4 TNXB PNP GP1BB KRT5 C5 CNTN3 ARPC5 HSPG2 L1CAM CTSZ CLEC3B FUCA2 GPNMB SERPINE1 LAMP1 IGFBP5 SPARC F13A1 CFB CD14 ADH4 CST6 RBP4 HRG CNTN1 TIE1 GDI1 TRIO PCOLCE PFN1 IGFALS SERPING1 IGFBP3 PPIA SMG8 C8B ACTB GP6 C1RL HSPA5 NCAM2 AFM AOC3 CCL18 JCHAIN DPT NID1 MMP19 CFHR4 SERPINF1 CTSG INHBC CFD CD84 SFTPB OAF SERPIND1 DPP4 AHSG KY CFHR5 F8 FCN3 CFL1 IL1RAP GPI SPTA1 NECTIN1 RELN THBS4 TALDO1 APOB HLA-A CLSTN1 MBL2 ALDOA TTR F5 SLC2A1 IL1R2 SLC22A17 THOC5 CA1 IGFBP4 ERAP2 PCYOX1 P4HB TNC PTPRJ CDK10 OGN KLKB1 QPCT LRG1 PROC VCAM1 ABI3BP PTGDS TGFBR3 C8G MASP2 F9 SERPINA10 KRT10 ADIPOQ CTBS ACTA2 LILRA3 ALDOB TREML1 LCAT LTBP1 PDIA3 KIT CRTAC1 ACTN1 OIT3 NEGR1 PRDX5 COTL1 RAB7A HLA-C SH3BGRL2 C6 GP5 C6orf120 IGLL1 RAP1B C4BPB KRT14 TSKU SERPINA5 APOL1 ARHGDIA FBLN1 CD5L SERPINA4 GMFG HPSE BLVRB LYVE1 PYHIN1 QSOX1 SSU72L6 AK1 C8A CCL14 PRG2 NAGLU CD59 STK10 GLO1 ABCA1 FUCA1 PKM ZNF416 COL3A1 LAMP2 GRB2 CP GGH KRT19 COL18A1 RAN C1S MDH1 FGD1 CMPK1 GHR PI16 ICAM1 IHH SLC4A1 ATRN ANKRD34C PTPRF TXN ARF4 DAG1 VNN1 FGG CRISP3 TMSB4X MCTP1 C1QB GKN1 CSF1R GP1BA BLTP2 MEGF8 CD9 NRP1 ENG C4BPA MSN HGFAC CNTN4 ANPEP F10 CACNA2D1 FAP ADA2 ADAMTSL4 ALB BIN2 ANXA1 PON3 F7 CD22 CRKL COLEC11 CHI3L1 KRT16 THBS1 FHL1 GSTP1 CLIC1 PYGM SRC ITGA2 CFI IGF2R PARVB C1QA B3GNT2 ADAMTSL2 C1R COMP UBE2L3 ARHGDIB FCN2 DSG2 LUM LGALS3BP STAB1 APOA4 YWHAZ CFP SHH PSAP SERPINA1 APOL2 PRTN3 CFH APCS H4C1 CDH5 TCN2 IGFBP2 MMRN2 CTSS CD44 PCBP1 SOD3 SH3BGRL3 PLPPR4 HP WDR1 ACTG1 DNAJB11 NCAM1 TUBA4A EXTL2 HRNR APOC2 CHL1 F13B LY6G6F MPO ITGAM HBB PRKAR1A KIAA1958 S100A8 TPI1 PLTP CNN2 COL6A1 APOA1 SERPINB1 COL1A1 C3 SLC3A2 XRRA1 HBA1 GSTO1 F11 CALR ART3 SEMA4B HSP90AA1 ABCB9 PRDX2 HEXB CA2 SERPINA7 CNDP1 APOC1 PAM C18orf63 PF4 ITLN1 CLU BST1 GRAMD1B PGLYRP1 NANP CDH1 AMY2A DBH EEF1G KNG1 ENPP2 PCBP2 MINPP1 ADGRG6 NEO1 FCRL5 MRC2 ANTXR1 CAMP RTN4RL2 FGB PLEK RSU1 STOM RAB14 LAMB1 APOA5 SPP2 GSN ANTXR2 ITIH4 BTD MMRN1 PCSK6 CTSA ENO1 PRCP A1BG HSPA8 KRT6A PGK1 SPARCL1 MCAM TFPI LDHC ACE PGLYRP2 CD248 CTSB TPM4 CFHR2 FCGBP AMBP ABRACL SRGN APOE AKR1B1 REG1A CILP2 ICOSLG SCP2D1 LOC102723407 APOD KRT1 FAM20C ITGA2B CR2 TF CADM1 CDHR5 LDHB ARPC3 ADGRF5 VASN CRP HYAL1 ORM2 CD109 DBNL PZP PROZ OLFM1 MET COLEC10 CA6 GNPTG LTA4H TLN1 SSC5D PTCD1 PPIB FBLN5 CD163 F2 ROBO4 PLA2G7 CETP PVR LRP1 APOM ERAP1 MAN2A1 APOC4 HPR SELENOP ARHGAP15 ANG PLXDC2 RNASE2 CRHBP PEPD PCSK9 C2 LCP1 CAP1 PRG4 ADSS2 CPN1 LCN2 LPA SERPINE2 PF4V1 FGFR1 PROS1 HTRA1 NPC2 SERPINA6 A2M IGF1 VWF TFRC SAA1 KRT9 DSC3 MST1 DPEP2 CD93 CDH13 LECT2 HPX EGFR APOA2 AS3MT MMP9 COL6A3 GAPDH OSMR CES1 SERPINA3 PPBP ITGB1 CST3 COL15A1 ITIH1 C7 BLVRA TGFBI ITGB3 FN1 CKM CTSC FAH CFHR3 DDX46 EFEMP1 CTSD RNASE4 HLA-B AZGP1 CD36 RAB27B SNRNP200 NDUFC1 ITGB2 CDH6 ADAMTS13 ECM1 MGAT1 IGFBP6 TXNDC5 TIMP1 HSPB1 FBN1 MMP2 MASP1 KRT80 SERPINA11 VTN APOC3 BLMH LGALSL SAA4 SELL CFHR1 KRT4 SHBG LILRA1 CPN2 BPIFB1 TBC1D30 IL6ST MANF TGFB1 MARCO HFM1 LYZ ELANE RARRES2 IGF2 HBD MPIG6B TUBB4B UMOD GC STEAP4 C9 C1QC HABP2 SNED1 SELP VCL S100A9 RAB10 PROCR PCDH18 LTF FSTL1 ORM1 KRT2

Column: pr6c00493_si_002.xlsx-IPA_TCA_TOF-PG_Genes; pr6c00493_si_003.xlsx-IPA_TCA_TOF-PG_Genes
Genes (616): ITLN1 ALDOA IGLL1 DPP4 IGFBP2 CRP BASP1 PLXNB1 PARK7 ADAMTSL4 COL18A1 CTSS MPO SCGB3A1 MAN2A1 ZNF710 NDUFC1 CADM1 C8A AGA UFM1 GAPDH ACE GLIPR2 PKDREJ H4C1 OSMR FLT4 ALDOC LASP1 B3GNT2 BCHE A1BG NUP107 PDLIM7 TPP1 OIT3 LYZ PCDH12 IGDCC4 IGF1 ADGRG6 FKBP1A LAMP1 LGALS3BP CFHR2 QSOX1 ENPEP CST3 SNED1 PTK7 ITGAL SERPIND1 HABP2 VCL LRG1 MAPRE2 AK1 HPR LPA GXYLT1 CDH6 LAMP2 CNTN3 COTL1 LGALSL YWHAZ SERPINF1 CTBS NAGLU DBH PCDH18 ORM2 TUBB1 PZP FGA HPX SERPINB1 BST1 ALDOB MYL6 CILP PLTP CSF1R SPARC CNTLN LDHB LECT2 IGFALS ATRN SOD1 PDIA3 VASP OLFM2 PEPD LGALS1 ITIH2 APOA1 THBS1 BPIFB1 CAPZB GANAB ADAMDEC1 PLG PEBP1 GC MIF ITGB1 CFHR5 ADA2 FGB B4GALT1 ABI3BP PTPRS CAMP C1orf56 VASN COLEC10 C1RL SHH CD248 C6orf120 MINPP1 HSPA5 NID1 RECK LDHA CA6 GLO1 ADGRL4 ADAMTS13 RTN4RL2 HSPA8 PEBP4 ICAM2 CPN1 MRC1 PRSS3 IGFBP4 SERPINC1 AMBP HRG PCOLCE CNTN4 PON1 GLCE C4B PRKAR1A FBLN5 MPIG6B FCGRT SAA4 TPM4 PRDX1 FGFR1 PIGR CRKL CTSD CFH B2M APOA2 CLU SLC3A2 PRDX2 LTA4H MASP1 MET INHBE PCSK9 IGFBP5 CNTFR CRTAC1 P4HB MST1 ANGPTL6 HFM1 CNTN1 STAB1 MAN1A1 MAN2A2 GP6 PVR MMP9 PGD ERAP1 LBP IGFBP6 SERPINA11 CFB CILP2 FETUB VWF CPB2 CLEC3B MYH9 ABRACL RSPRY1 HLA-B MRC2 MMP2 COLEC11 ADGRF5 C8G DBNL GPLD1 TGFBI CD36 GKN1 PRDX5 ICAM1 APOL1 PCYOX1 PON3 CD226 CES1 SSC5D COL15A1 DPEP2 MMRN1 TLN1 TUBB BTD NCAM1 FAP PTPRM TXN ATF6 TGOLN2 PRG2 APOB KLKB1 APOC2 PROC EEF1G SERPINA7 CPQ ISLR SERPINF2 TMSB4X PPIB MTPN ADIPOQ SEMA3F SH3BGRL2 SERPING1 APOC3 TKT PCBP2 ABCA1 PLA2G7 LTF ELANE HSP90B1 HEG1 LUM RBM6 ACTN3 UBE2L3 GNPTG AXL SH3BGRL3 PPIA APOA5 APOM C4BPA ARCN1 CDH5 KIF2A SBSN SPINK5 CD44 DAG1 USP14 WDR1 C4A KRT1 ZBTB45 PTPRJ CXCL16 HLA-A APOF CORO1C ANXA13 SERPINA3 NEO1 RBP4 ANG TFRC HBD S100A8 PRCP ANTXR1 NRP1 FCGBP NECTIN1 CHI3L1 GP1BB CDH1 MEGF8 MADCAM1 CAT A2M ARF4 CORO1A MARCKS CRISP3 TNXB GSTO1 MGAT1 BLVRB LOX FLNA CR2 AFM SELL FCN3 FCN2 CFHR1 AZGP1 F5 SERPINE2 CALR ICOSLG GLB1 CA1 APMAP CNN2 ANTXR2 COL6A1 ANPEP ILK ARHGDIB DKK3 CAVIN2 SELENOP FUCA2 PPIC CFHR3 CTSA CD59 GPX3 CLIC1 CD109 JCHAIN TBC1D30 IL1RAP ERAP2 IGFBP7 NHERF1 LOC102723407 DSC1 ITGAM PRG4 MASP2 TXNDC5 CALU FAH ALCAM ADAMTSL2 ROBO4 PRTN3 IHH RNASE4 LILRA3 MBL2 KNG1 TGFBR3 SLFN12 ECM1 UMOD HSPB1 LYVE1 ENO1 PI16 PCBP1 C7 ACTC1 GP5 PYHIN1 LY6G6F HYDIN APOC1 B4GAT1 PROCR QPCT HPSE CKM ASGR2 PDGFRB CHL1 CFI KRT9 SIPA1L3 TTR FSTL1 C1S RAB27B HLA-C GTF3C3 PCMTD1 RNH1 ENG GSR ENDOD1 RAD23B TAGLN2 RAP1B SPP2 B3GNT8 APOD C18orf63 PDLIM1 TSKU LPL CDH13 VCAM1 ITGA2 MCAM LMAN2 CPN2 KRT10 TIMP1 EXTL2 COL1A1 C5 SERPINA6 CD84 RARRES2 PGLYRP2 F11 C6 ORM1 HBA1 HYAL1 NRP2 BMP1 C1R AOC3 EFEMP1 CD5L CFHR4 CNDP1 CA2 TXNL1 HSPG2 INHBC SERPINE1 HTRA1 VTN F2 EXT2 F7 SYPL1 ITGB3 SLC2A1 CACNA2D1 FGL1 WRAP73 SERPINA4 CD93 HEXB C2 CAP1 OSCAR F9 PLEK CFL1 GGH IL6ST H6PD TNC RAB6B IQCC APOC4 ENPP2 C9 LCP1 C1QB UBE2V1 ST6GALNAC1 SAA1 RAB7A BLTP2 ITIH1 PRDX6 POSTN PKM SELENBP1 MMRN2 SEMA4D NEGR1 SHBG OGN THBS4 C1QC FERMT3 PGK1 GOT1 AGT SOD3 DSG2 COL6A3 C8B APCS ABHD14B ODAD4 NCAM2 PTPRG CRHBP PAM EXT1 SH3BGRL SERPINA5 CLSTN1 FCGR3A F13B APOH FAM20C CSRP1 AHSG ITIH3 CCDC126 GSN TPI1 ANGPTL3 ITGA2B LCN2 F10 S100A9 IGFBP3 GPNMB LAMB1 RAN FBN1 SPARCL1 SERPINA10 LRP1 PROS1 SOD2 PRKCSH MSLN CBLN4 C3 IGF2R LCAT SERPINA1 ICAM3 PFN1 PROZ SELP CTSL OAF PPBP VNN1 FCGR3B CTSG HBB APOE ALB SLC4A1 C4BPB TUBA4A PTGDS FUCA1 CR1 TFPI ACTN1 APP PODXL PANX2 PARVB PCSK6 CDHR5 ESAM PLXDC2 F13A1 CTSZ TGFB1 CTSC RAB14 ITIH4 ABCB9 HYOU1 CD163 CFD F12 FBLN1 APOA4 PLXDC1 LTBP1 CETP LAMB2 TF FHL1 FN1 CTSF PTPRF SEMA4B PTCD1 SPATA25 KIT OLFM1 HP TXNDC15 FCN1 COMP GP1BA CD14 SRGN HGFAC C1QA CP PF4 ST3GAL6 FGG KRT2

Column: pr6c00493_si_002.xlsx-Top14_TOF-PG_Genes; pr6c00493_si_003.xlsx-Top_14_TOF-PG_Genes
Genes (1306): GGCT KRT10 RHOA MMRN1 CACYBP GASK1A TALDO1 APOL1 CHST10 FETUB INF2 B4GALT1 CASP14 LBP DSTN ITIH4 COL4A2 ART4 FCGR3B PTPRM CRLF3 CR1 ARHGDIA SELENBP1 PSMA6 APOC4 MOGS ARSG PZP TTYH3 LRRC32 FCMR COL1A1 TPP1 MPP1 UGGT1 ITGB3 C2 CFHR1 BPGM ENO3 OLFM2 SIL1 PVR VAMP7 ITGA1 H1-5 SMAP2 ORM1 COMP ALDH6A1 GPNMB ADSS2 GLA PMEL MASP2 JUP RAB5B TFPI NUDT3 MUC5B F13A1 TUBAL3 ABI3BP ESYT1 ROBO4 CILP2 SPARC PTPRK GSS EIF4A1 PDYN PAMR1 ADH4 XYLT2 CA6 APOB BLMH CXCL12 DSC2 CSTA LILRA2 CHIT1 FBP2 PI16 DBNL FBN1 LILRB5 SERPINB6 KIAA0319L LAMB2 MMRN2 UNC13D ENTPD5 FGA SIRPA ARPC1B C1orf56 ERAP1 PTPRD GBA1 GSR ARF6 APLP2 ADAM10 QPCT QARS1 A4GALT HSPA13 AOC3 PLS3 SRGN SDK2 PROS1 B2M PDCD6 MFGE8 MCAM CFH PTPRJ CHID1 C7 SPON2 AMBP ARL6IP5 PXDN PRKAR1A PLD3 PCDH18 STX11 APOA4 CMPK1 SAA4 ARMH4 H4C1 PSAP AXL CRYZ ENOPH1 LYPLAL1 PSMA3 CEMIP TREH UBA7 NME2 RELN TOLLIP IL7R SERPINF2 CTSH CFHR2 A2M COL12A1 RNASE3 CCT8 TSPAN14 ACAN PGK1 LILRA3 PLXNB3 CLN5 COL15A1 CSK PSTPIP2 SPINT1 CDON PCDH9 ANXA11 RNPEP TUBB1 PDIA3 ST3GAL6 MMP1 ITGA6 FCRL5 LAMA2 SERPINC1 AP3B1 CPNE1 CELA3B FLNA HABP2 RAP2B FAM234A LMAN1 LGALSL EPHB4 CA4 LRP1B APOC1 PTTG1IP CDHR5 ANGPTL6 NELL2 MYH9 CDSN HFE ST8SIA4 AK1 FTH1 AP3M1 RPRD1B SERPINE1 BTK MYADM LDHA VAT1 NOTCH2 ARF5 BLVRB CD48 CAPN2 PRKACB IST1 NAPA ANG BPI NCKAP1 CD151 TIMP2 KRT14 HBD CNN2 DPP4 MUC1 GPD1 AKR1B1 TF LDHB MMP8 TKFC PSMB3 CD44 SYTL4 C1QA SERPINA5 LPL TPI1 KRT6C PCYOX1 OAF TRIO MYCT1 MADCAM1 GANAB CBLN4 EEF1G F13B GSN PGLYRP1 ADAMTSL4 PLXNA1 CLU PAFAH1B1 SMPDL3A PRDX2 CST3 CLEC3B KRT6A PRG3 MAPRE2 NT5E PLXND1 FTL IGFBP4 ASL CCDC126 ITIH2 C8G SPINK5 CTSO IGFBP2 DPEP2 PTPRG GLO1 CNTN1 FHOD1 IGF2R SLC3A2 CSPG4 PRDX1 ITGAM AMY2B DCN COPA CD209 ILK RASA3 WARS1 B4GAT1 STAB2 AMY2A GXYLT1 TSKU MAN2A1 VCAM1 CDKL3 RAB21 NRP1 CNTN4 B3GNT7 CPM MGAT5 APOC2 EIF4G2 LY6G6F PACSIN2 TCN1 TUBA1C CACNA2D1 NME3 CDH2 OLFM1 ENPP1 RSU1 YWHAB RBP4 CANX HBA1 CPA3 MPIG6B NAGPA CAPN1 TGFBR3 ACTG1 CBR1 IL1R2 F11 MAN1B1 COL5A1 ACP2 KRT80 CD34 SLC2A1 SFRP4 GPX4 ITGA5 SHBG APOF VCP PF4 CLC CDH1 TGOLN2 ITIH1 BST1 SPATA31F1 NAGLU CLEC1B PCBP2 THBS3 TIMD4 CD47 PSMB5 HSPG2 PEAR1 HSPA8 SERPINA1 SERPIND1 AGRN ACP5 SELL ASPN PRG4 MGAM ANXA7 LRG1 AHSG PTPRZ1 C4BPA GPX1 MME TMBIM1 GLOD4 MBL2 OLA1 RAB10 FAM20A FABP4 CD59 THBS1 KPLCE MEGF8 CFI GPT PLXNB1 GMFG HSPA4 PLXDC1 PARK7 DNASE1 NPC2 CRP MMP3 S100A4 SYK ANTXR2 NRCAM ITGA2B ENPEP HSP90AA1 SERPINB1 C1RL CTSA PROZ GNAQ AZU1 CDH17 ANXA3 PLA2G15 GDI2 HEXB C3 HLA-C IL6R CNTFR RTN4RL2 IDS PDLIM7 GLG1 GNPDA2 CPN2 SIGLEC14 RAP1B EMILIN1 NECTIN2 F8 TPM1 NID2 HYOU1 HYAL1 EPHA4 STRAP ATP1B1 SH3BGRL3 LIPA CTSZ ITGA7 DCBLD1 PLXDC2 CTSB RGMA GP6 C1S LSAMP ALDH1A1 PARVB KDR LILRA6 PSMB8 PTPRB GNS CD81 DPP7 FGL1 MAN1A1 LSR PTPN6 GGT5 RAB5C CFHR4 CHST3 MAT2A IGFBP5 GAS6 TMEM132C ENO1 PSMF1 FUT8 TTN NCAN ACHE PRDX6 MATN2 RAB6B FBP1 HMGB2 FUCA1 RHOG OLFM4 OMD L1CAM CLINT1 APOL2 MYOM3 GLIPR2 EPHA1 SH3BGRL2 CETP FBLN5 LAMC1 SNED1 SRC COL6A2 PCMT1 DARS1 PYGB ABHD14B CORO1B TXN ANXA2 ACE CNTN3 PKP1 PRKAR1B F12 MYH7 FLT4 LY75 KRT2 PSMA5 DOK3 TPM3 ADGRG6 ACTA2 PLCH1 A1BG F5 PIGR SMPD1 SERPING1 HEXA BGN RAB7A BSG CTSD LGALS3BP THOP1 FAM151A ENPP2 PLA1A HMCN1 GOLGA3 ALDOA ANXA4 PSMB7 ELANE CFP GALNS FKBP3 ITGA2 POMGNT1 SDC1 PCOLCE2 HRNR HAGH VASP ABRACL APOA2 CPB1 CYCS IGF1 FKBP1A MTTP SCGB1D2 CNDP1 CYFIP1 HP APOD CD226 ART3 METTL22 LEPR PRSS1 UBA1 CHMP2A ST3GAL1 CD55 EHD1 GSTP1 PIP VASN PANX2 COLEC10 PCDHGC3 FN1 CAPZB ARCN1 SEMA7A SVEP1 DDR1 SERPINA11 DNAJC3 ST13 PKM TNC ARHGAP29 APOE TCN2 QDPR HPR EGF SERPINB9 NPNT RNASE4 PTGES3 COL18A1 TUBA4A CLTC BPIFB1 NCAM1 ECM1 RASGRP2 C9 PSMA4 ANGPTL3 C4A DCBLD2 BAX ITGA11 ADGRF5 ATF6 KNG1 CDH23 TMOD3 PDIA4 C1QTNF3 LCP1 OLFML3 ADH1B TXNL1 GOT1 UGP2 CLSTN1 MEGF10 ARG1 MPO FLOT1 PPIC ARHGDIB CTSW APRT FCER1G CDC42 SPTA1 PODXL MAN2B2 DSG2 KRT6B VNN2 PSMA2 CST6 CPN1 LACTB2 ARAP1 HSP90B1 PEBP1 LRP1 GDI1 CPQ CP BTD C5 PAM MAN2A2 LTBP1 SELE CHAD TNFAIP6 YARS1 LAMP2 ICAM1 APOH CYRIB PLOD1 BMP1 FCN3 SECTM1 GHR POFUT4 ITLN1 FCN1 GP1BA CUTA FAH GOLM1 TM9SF2 DNM1L S100A14 IDH1 FGFBP2 ALOX12B MAN1C1 EIF4E LCAT C6orf120 DKK3 MAN2B1 ENG EPB41 NIF3L1 MEGF9 CD40LG B3GNT8 WBP2 ITGA9 IFNAR2 PLEC GP5 CORO1A ICAM2 CD163 PCOLCE ORM2 TIE1 TNFSF13 PLEK CSF1 CAPZA1 EIF4G1 DSP C4BPB DCTD CD84 RNH1 CTBS PON1 FASN PF4V1 GALNT2 HGS HGFAC TKT AXDND1 MRC2 POTEF CORO1C PCBP1 MSTN POSTN CD46 VSIG4 C8A LAMP1 ARF4 SPP2 LIMS1 CD9 RARRES2 ACTN3 GKN1 LRRC4B GPX3 TSPAN33 VTN ANK1 SEL1L2 DBH DOCK9 COCH DNER MINPP1 ST6GALNAC1 BLVRA HLA-A WAS HPX ALB IGFALS MYDGF STOM HPSE C4B CBLN1 GAPDH FBLN7 CAP1 DAG1 SPARCL1 SPN NUDT2 ASGR2 LAMB1 AP1G1 SAR1A CDHR2 OPCML GALNT7 EFEMP2 LRRN1 HSPA5 PPIL1 PMVK RPIA SERPINB12 PRAP1 CA2 STXBP2 IL13RA1 C1R UMOD PTPRC FERMT3 PTK7 CHMP4A PSMB1 REG1A C1QC TPM4 MRC1 MYOC COLEC11 RHEB POF1B PDGFB ARRB1 TREML2 ALPL ALDOB CFL1 LDLR CD93 KLKB1 PCDH12 FDPS ANGPTL2 WDR1 CRHBP GP9 SORD ITGB2 CAVIN2 NOTCH1 FCGBP VTA1 SERPINA7 PLXNB2 LPA SFTPB MPST ADGRG2 APOM ADIPOQ PKHD1L1 CAT COL3A1 HRG TIMP1 PRCP SEMA3F PPIB EZR CHL1 CA11 AHCY MDH1 RP2 CFD NOTCH3 EXT1 PDGFRB C8B GALNT5 FAP MMP2 CD82 RNASE1 PNP TMSB4X TUBB4A SMIM5 SERPINA3 RAB32 KCTD12 OGN KRT17 MET GLCE MAPRE1 ERAP2 ARPC2 RAB11B PNLIP LECT2 LUM PLTP COL6A1 RAB6A GALNT6 SYCP2 ACTR2 PYGL NKTR MARCO THY1 PSMB6 PTPRS HPRT1 ACTN1 VCAN ADGRL4 CTSF MNDA CADM1 ASAH2 PTPA NAP1L1 HPD PTPRF CDH11 FGFR4 XPNPEP2 SNRNP200 PCSK6 TGFBI PCSK9 RAC1 GLB1 PAPLN NAGA INHBC SUMF2 YWHAZ GPLD1 B3GNT2 SERPINA6 DIAPH1 VCL COL1A2 SKAP2 RAB35 APOA5 F9 COL6A3 HAL SERPINA10 DSG1 MST1 SERPINF1 MCTP1 SERPINA4 MANBA ADA2 OTUB1 S100A8 NRP2 HMGB1 TTR PDLIM5 INHBE LGMN CDH13 KRT13 CLEC11A CD36 NTRK3 FAT4 CFHR5 PTX3 FSTL1 GPC1 COPB2 CALU VMO1 CR2 PSMA7 AKR1A1 HEG1 ADAMDEC1 KRT16 CES2 NEGR1 APOA1 ACY1 DPT RAB14 TGFB1 YWHAQ ICAM3 ESD KITLG EFEMP1 ECM2 FSCN1 FCN2 THBS4 CTSL APMAP CAMP RAB1A TXNDC5 HSD11B1 SEMA4C BCAM LAP3 ARSA SEMA4D CD58 JAG1 SH3BGRL ADAMTSL2 GGH ITGB1 SPTB PTGDS GNB4 FLOT2 MFAP5 THSD1 MSRA CFB TWF2 KRT9 RPS16 B3GNT9 SDCBP PEBP4 CALR AP2A1 NCAM2 B3GALT6 PRKCSH LYPLA1 SOD2 CSF1R SPON1 ACTN4 FLG2 DNAJB11 FCGRT ITM2B SELPLG GNPTG APCS DSC1 CD109 DCD FAM20C OIT3 EGFR DCXR LCN2 CPA2 MANF OSCAR PGM2 HMCN2 QSOX1 PSMB4 CPB2 ARHGAP1 DPYD ITIH3 TK2 G6PD RAC2 PLA2G7 SEMA4A TNN CTSG LIPG ANXA5 AHNAK NIT2 YWHAG GNB2 BIN2 CPNE3 ZG16 ANGPT1 SUSD2 NEO1 TMT1B TGM3 NUTF2 ATF6B CA1 VNN1 WFIKKN2 LYN VPS26A FCGR3A SLC4A1 MLX ATRN CD14 RGS18 MGAT1 LTA4H EIF6 MGAT2 NPEPPS IL6ST ASAH1 PDIA6 GALNT1 CTSS HSPB1 RAB1B EPB42 FUCA2 SELENOP ENPP5 RAB2A DSC3 CRNN GPI NECTIN1 FHL1 NTRK2 HTRA1 BASP1 FYB1 ANGPTL8 ACTB JCHAIN PROCR BCHE KLK6 TEK TUBB SLC44A1 PLG EFNB1 YWHAH CA13 RAB27B APOC3 COTL1 ISLR PRTN3 CDH5 HBB CDH6 PGD DDT PDCD6IP SEMA6A LYZ EXT2 CD5L YWHAE ZG16B CKM MTAP ALDOC SOD3 CD248 AFM JAML H6PD KRT4 SEMA3G ROBO1 PLD4 ADAMTS13 NTM TAGLN2 LIPC F7 F11R GUSB KRT78 SERPINE2 HPN IGF2 SIRPB1 ARPC5 GNAI2 LMAN2 SDC4 RAN DLD FMOD QSOX2 CRISP3 CAPZA2 FGB ERP44 H3-7 PGM1 ITGAV GNB1 SIAE MYOM2 ADH5 FBLN1 TPST2 IL1RAP PRSS3 F2 MLEC TREML1 GNAZ ACTR3 CLIC1 IGDCC4 ST6GAL1 EEF2 CA3 CPD MANSC1 MASP1 LOXL3 PRDX5 STC2 KRT77 APP MYL6 CALML5 GSTO1 PTPN1 ICOSLG PEPD SBDS MERTK PPBP SORT1 PM20D1 GRB2 CEACAM1 KRT5 CYB5R3 RECK CFHR3 ANPEP ANTXR1 LTF KIT S100A6 TFRC CPVL MSN TNXB PPP1CA GC TRHDE GP1BB FGFR1 PON3 SSC5D PROC PDCD1LG2 PGLYRP2 LYVE1 STX7 GM2A PSMB2 THBS2 ARPC3 DIPK2B NID1 CHST15 IL1R1 HLA-B ARPC4 PRG2 C1QB IDUA PPP1R7 KPRP F10 AGA CTSC EHD3 RAB8A TSPAN9 EXTL2 SDK1 TIMP3 ACAT2 ADGRE5 AGT OSMR STAB1 EVA1B ENO2 PFKP PECAM1 PCDH1 CD1C IGFBP3 SEMA4B GGA1 PPM1A CRTAC1 CHI3L1 TLN1 SELP PFN1 VWF C6 AZGP1 FABP5 ALCAM CSRP1 GGT1 KRT1 MMP9 SLC2A3 PPIA NOTUM S100A9 MYH2 MMP19 P4HB FGG TGM1 PSMA1 PRSS2 CES1 CCN2 CPA1 FAT1 PRF1 ANXA1

Column: pr6c00493_si_002.xlsx-PreOmics_TOF-PG_Genes; pr6c00493_si_003.xlsx-PreOmics_TOF-PG_Genes
Genes (1098): ARCN1 PCBP1 LGALS1 RHOG APOA4 BMP1 EIF5A PAFAH1B1 PEBP4 C1QA MAN1A1 DIAPH1 FGA PLA2G7 PRKCD C4B MGAT1 KRT27 B3GNT2 MAN1C1 HSPG2 SERPINF2 CHGB F8 GSTP1 SFRP4 F7 HCLS1 ASAP2 CRISP3 RCN1 MYL3 KLKB1 EPS15L1 GRAP2 PARK7 CLEC3B GALNT6 PPBP PROC FGFBP2 VTI1B APOC4 CD2AP H1-4 CAPZB TPM4 LCN2 KCTD12 CSTA QARS1 PDIA4 SYNCRIP HAGH STAM2 CD99 APCS NRP1 RNASE3 F9 SAA4 FETUB HSPE1 RGS18 TSG101 STXBP2 RAB21 ASL NMT1 ATP1B1 ATP6AP2 CKM PDIA5 EIF3B RAB1A FKBP2 GAS2L1 C6 INHBC PCBP2 PRKAR1A LIPG CILP2 ITGA2B EFEMP1 PLAA GPX3 GGH C1QC SYK CFD ARHGDIA MMP2 ABLIM3 CCDC126 GP1BA ATG3 SUMF2 CST7 PAK2 COL1A2 HP1BP3 GPX4 YWHAQ DSC3 S100A8 MASP1 C3 F13A1 C9 BLVRB KRT17 SCARA5 SVEP1 IGFBP6 GLRX3 NSFL1C GRB2 HBA1 KIF2A CFHR4 KITLG S100A11 PPIB RAB8B SEPTIN7 RAB2A ASPH OLA1 ANPEP GLTPD2 ST3GAL6 EPN1 ARPC3 TPM1 STX7 CDC42 ITIH4 S100A9 BIN2 PEBP1 TSKU HGS DBN1 C7 HPGDS ARL3 EFNA1 EEF1B2 H4C1 RAB11B C1GALT1 TCN2 ROCK2 COLEC11 PIN1 PSTPIP2 FLNA FSCN1 PLTP SERPINA1 PTK2 IGFBP2 CTHRC1 SERPINA3 FBXO7 PAMR1 NME1 FLNC OSTF1 TBCA ACTN1 DOK3 SNX12 FCRL5 THBS4 SLPI A4GALT MSN CILP MYL1 GP9 NAP1L1 PLA2G12B PDLIM7 INF2 ENO1 PF4V1 HNRNPK HGFAC TAOK3 MPP1 REG4 PTRHD1 DNAJA2 ANG NUDC ANGPT1 NPNT MEPE BIN1 CES1 MYCBP PCMTD2 GLB1 APOC3 PROZ AIMP1 GLRX PGLYRP2 H1-10 PRRC1 LCP2 A2M APOA2 PPP1R9B UBE2V2 HSPA8 SCGB3A2 ALB TPM3 COMP TAGLN2 SELENOP SAR1A RALB SERPINB3 ILK CTSW CAB39 FGG GLIPR2 ACO1 CHMP4B NTS PCOLCE DCTN2 EEF1G COL6A1 FAM20C SERPINA6 RNASE6 UBFD1 TBC1D15 KRT14 SAA1 FBP1 GPLD1 DSG2 COCH TUBA1B MPST EEF1D NARS1 PRNP PRKCSH PDIA3 MCTS1 ITIH1 GMFG ACTA1 SMPD1 PRSS1 CCT3 LIMS1 ACTG1 PLA1A CLEC11A SCG3 SPANXN1 MGP ESAM DBNL CDC123 MUC5B DLD MASP2 DSP RBPMS2 RASGRP2 CKB FKBP1A RETN CA6 TAC3 WARS1 MAPRE2 HABP2 VSIG4 LYN LCN1 PLAT SERPINA11 CACYBP FCN2 CTSH APP CPN1 CXCL12 PARVB ADAMDEC1 MADCAM1 SYTL4 PMVK COL15A1 ABCF1 LYPLA2 ORM2 IGLL1 TWF2 SBSN MPO GSR UFC1 ANXA1 SH3GL1 BPIFA1 TIMP1 LBP UBE2L3 KRT10 HDGF HBB NUCB1 LCP1 FKBP3 NCK2 RANBP1 LDHB SERPIND1 CTSG BTD CSRP1 DCBLD2 IGFALS AHNAK MANF LPL EIF4E CAT SPINT1 ESYT2 C3orf85 SRC TFPI TLN1 GCA GANAB PDIA6 FUCA2 VAPA TRIO KRT5 VTN NID1 ADIPOQ MYH2 PLOD3 LMNA SCPEP1 CKAP5 ARHGDIB LRRC47 GPC1 FYB1 PYGL APOB PDCD6IP PFKP THBS1 AGT TKFC IHH WAS WDR44 ZFAND1 OXR1 CHMP3 DCUN1D1 CALD1 MMRN2 DARS1 B2M ADA2 S100A4 PYCARD TXNDC5 CSF1R LOXL3 CTSC PTPN11 VWF AP3M1 LYPLA1 NAPA HYOU1 COL5A1 SPARCL1 CLEC1B CRIP1 MSTN TGFB1 CNN2 POSTN PPT1 VASN AIDA BLMH PAPLN PA2G4 AZU1 C1S C2 SUMO2 ELANE NEU2 PTP4A2 KRT80 CLIC4 ATP6V1C1 CCL18 CORO1B PDCD6 RNASE4 CFP FHL1 ASAP1 PPP1R12A CTSL BDNF RGMA LPA OIT3 CTSB HTRA1 SELL APOF PDGFC IGF2 CD5L C5 FLG2 RAB7A NCK1 EXT2 ERP44 HNRNPA2B1 MINPP1 TPT1 TOM1L2 CAPNS1 P4HB PFN1 SPTA1 TRIP10 MTHFS TGFBR3 PDGFD DCD LRRC59 DIPK2A NUCLEOLIN KRT1 TMOD3 RHOA VIT CLIP2 TIE1 MMP9 STIP1 SRGN CCIN BASP1 PRELP CHRDL2 DAB2 TJP2 LMAN2 MYH7 HSP90AB1 H1-5 SHH TMTC1 MAN2A2 ALDH1A1 GM2A DNAJC3 CFHR2 ANGPTL4 ART3 STK24 CFHR1 SELENBP1 GSTO1 HMGB2 ARPC4 C4A MNDA PSME2 PKM PCDH12 MACROH2A1 APOH HLA-A MYL6 UBL4A CRKL SKAP2 TKT SERPINA7 SERPINE1 PGLYRP1 PCMT1 LDHA PZP RDX TGOLN2 USP14 RNASET2 GC GNPTG RNH1 SSC5D PDCD10 GSS METRNL DUSP22 ARF4 KNG1 FUT8 PCOLCE2 S100A6 LTA4H SOD3 COL3A1 TF CHGA PTPRS MTAP COL1A1 C8A GPD1 PIP4K2A TTR ACYP1 PICALM SFTPD CP PRG4 MAPRE1 CFHR5 APOE FADD CFI MCAM RAC2 CRTAC1 APOA5 CORO1A NCAM1 SPARC SDF2 CD40LG MEMO1 ICAM1 ITGB3 PKDCC TOLLIP PTPN1 PTBP1 MAN1A2 CFHR3 KRT9 KRT77 ZYX S100A7 ZG16 SFTPB ESYT1 FCGR3A ARHGEF1 HLA-B TBCE AFM TFRC AIP RBP4 SMAP1 MIF PTPRF EIF4H CD93 MMP19 ARHGAP1 VTA1 SLC25A23 SMAP2 PRDX2 MPIG6B NUCB2 TXNDC17 TMED8 MMP3 AMBP HNRNPD CLU GNB1 ADGRE5 EBI3 TIMP2 LRRC57 ST6GAL1 ASB13 F12 PLEC OLFML3 AZGP1 FCN3 FBN1 APOM HEG1 DMKN ACTB EXTL2 TUBB4A PABPC1 GALNT2 F10 APMAP RGS10 HLA-C SERPINB9 APOC2 SPON1 CHMP2A C1R AP2A1 IL6ST FAS DSG1 BST1 CD209 MGAT5 ROBO4 DCN ANTXR2 MAN1B1 SPP1 A1BG HSP90B1 DCXR PLEK PDLIM1 EPB41 CCL14 LMAN1 EEF2 ERP29 ASPN ECM1 PLG CRHBP PLS3 HPSE VEGFC DSTN PRAP1 CHAD LXN ENSA PGLS DBH CTSF SNX2 SBDS ACAT2 CHI3L1 ITGB1 XXYLT1 NIBAN2 C1QTNF5 ILF3 FNBP1L PPP1R7 VPS4B STC2 NT5C3A ADGRG6 FBLN7 TRIM25 CYRIB SERPINC1 VAPB ANTXR1 TNC C1orf56 RAB8A CA1 MSRA CST3 PCSK9 JCHAIN DSC1 EIF2S1 IGFBP4 GLG1 CST6 IQGAP1 CAPN2 ST3GAL1 LGALS3 PIN4 MYL9 SAA2 TXN UFM1 CFB YARS1 CCN2 CFH TALDO1 IGFBP5 STAM AEBP1 APRT CRELD1 SND1 FSTL1 PTPA C4BPA PEF1 SPP2 NEO1 FUCA1 KRTDAP TMSB4X PRDX1 MESD DMTN SEC31A WDR1 OAF CASP3 ABCA1 ICAM2 HSPB1 NRP2 BOLA2 RGS14 SEC22B COLEC10 EHD3 ATXN7L3B FCMR CDH5 LTBP1 UBE2D3 RNASE2 ACTBL2 CMPK1 CDH1 LGALS3BP CELF2 MMP1 ADH4 SHBG PRL PRCP EFHD2 UBE2N GPNMB EIF4A1 EMILIN1 TIMP3 LILRA3 PLIN3 BROX LMNB1 CAP1 NANP NOTUM CHST14 C8B GLO1 IL1RAP FGB HPR CHMP6 UBE2V1 ESD ABI3BP PFKL HPX CA2 BLVRA OLFM1 RELN STX12 MARCKSL1 VCL FGFR4 AGR3 PLPBP RAP1B SCGB3A1 LRP11 MGLL ATRN SEPTIN6 CLSTN1 ANXA2 PCSK6 STK4 ZG16B TPP1 CTSD CLIC1 RAB5C LGALSL DDT CD14 APEX1 GPI IGFBP1 EZR EHD1 CHID1 SERPINE2 CAPG SNCA PSAP MDH1 F2 GNAI2 SUMO3 ACP5 PGK1 STX4 NBL1 GP5 ARHGAP10 ARF5 EPX HPCAL1 SLC39A10 SLC9A2 CNDP1 CRP GSTK1 COL6A3 HSP90AA1 LTF COL6A2 NEXN PIP GRN GNG2 AHSA1 LOC102723407 KRT71 LASP1 DOK2 SAR1B PRKCZ CAMP TUBB1 PACSIN2 ADH1B ORM1 INSL3 CCL16 MARCKS VASP C1QB GDI2 VIM CDC37 F5 ACP1 SDF4 MTPN HRG DENR PRUNE1 CETP BTK RAB27B ARHGEF6 SERPINA5 RAB6B C1RL ARF6 CRISPLD2 STIM1 WIPF1 MMP14 CLASP1 TACC1 MLKL VAT1 SPINK5 LY6G6F MMRN1 CAVIN2 NHERF1 HP BPIFB1 LIPA PRDX5 DTYMK TLR1 PCYOX1 ADAMTSL4 PPA1 APOL1 HBD PPP1CA CCN5 CAPN1 AGFG1 CORO1C DMBT1 GPT PRSS3 ABCB9 RSU1 APOA1 ARG1 SERPINB1 CCL5 DNAJB11 CNTN4 FN1 EPHA1 IGFBP3 KRT16 INHBE LYZ CDH13 TNXB FCN1 PON3 CSK TUBB BPI RAN RAB14 PGM1 RNASE1 SERPINF1 SARS1 TPM2 XPNPEP1 DIPK2B ECM2 MOB3C WRAP73 CAPZA1 MBL2 PGD TNFSF13 S100A12 MYLK HPRT1 F11 MUCL1 FGFR1 FERMT3 PON1 CALU PADI4 HINT1 AGRN GFRA2 LCAT ITIH2 MOGS IST1 C4BPB ITGAM GAPDH RARRES2 PTGDS EIF2S2 FBLN5 GPX1 SERPING1 HSPA5 FGL2 FBLN1 YWHAE LECT2 ENPP2 CPB2 PRTN3 PPIA COL12A1 IGFBP7 MST1 VPS28 CFL1 C8G FGL1 LRG1 KRT78 CTSA ALDOB QSOX1 PROS1 LRRFIP2 AAMDC CASP14 AK1 PTPN6 FABP5 PRDX6 TGFBI MYOC LUM WFIKKN2 RECK ST13 EPS15 MYH9 SERPINA10 SPTB BID SLC38A10 ITIH3 HEXB NACA TUBA4A PTGR1 TREML1 PDLIM5 PAM KRT6A MTSS1 TTC1 SEMA3G ADAMTSL2 DUSP3 PDZK1IP1 KRT2 CPN2 CTSS CPA3 APOD IGF1 BCHE MAN2A1 TOM1L1 ANGPTL3 SPTBN1 NME3 TPI1 KRT13 EXT1 RAB1B UBE2J1 HNRNPH1 UBE2I TAGLN UBE2M PF4 CLINT1 RTN4RL2 RAB5B YWHAZ MGAT2 F13B APLP1 ALDOA ARHGAP45 VAV1 CYB5R3 LAMB2 AHSG GSN GIT1 HPD COL18A1 CAPZA2 OGN B4GALT1 CALML5 SEMA4G PMS1 SLA2 SERPINA4 ATF6B CBR1 PSME1 ACAA1 ENTPD5 NENF S100P APOC1

Column: pr6c00493_si_007.xlsx-Sheet1-Unnamed_1
Genes (213): PIGR ATP5PO CRNN PRDX1 SEZ6L2 JCHAIN IDI2 LPL TSPAN1 PCSK9 BST2 CCL21 NME3 HEBP1 IL4R MEGF9 SERPINE1 SDC1 CDH3 TMPRSS15 GFER NELL2 REG1B CDON CD177 SELPLG IL1B APOH IL17A FAP SSC4D TFF3 ESAM OMG CSF1 PPY ERBB2 PAEP VWF DNER KLK13 RET MMP3 MMP7 LGALS4 CDH15 REN PON2 CDHR2 CEP164 CXCL13 KIT KRT5 SOST BMP4 PTK7 GZMB DSG3 CD274 CCL14 AGR2 NRTN NTRK3 GLO1 CRACR2A CDCP1 HAGH DSG4 SCGN SPON1 PLTP S100A11 BAG3 CFC1 PRTG MMP13 ADAMTS16 MSR1 TRAF2 COL9A1 SDC4 KDR CD99 ALPP ADCYAP1R1 REG3A IGFBP6 NPM1 PDGFC AHCY FABP5 CXCL17 NCS1 MMP10 STC1 IL6 GUCA2A CRIP2 ABHD14B MOG EDIL3 DGKZ FGR HMOX1 LEP CEACAM5 CCL27 BID AGRN PSPN AIF1 NCAM2 PTX3 LYPD3 CCL2 PTEN MATN2 IL3RA TIMP4 GP2 SMOC1 LRRN1 WFDC2 EFNA1 WFDC12 COMP NECTIN4 FMR1 PRDX6 CCL28 TGM2 CDH1 ISM1 TFF1 NID1 GPA33 ART3 CTSB CA1 GALNT7 CKMT1A LAMP3 CHRDL2 INPP1 NEFL ALCAM PTN CTSC CXCL8 CD6 BCAN CST6 FGF23 IVD RGS8 S100A12 CCL18 ITGA11 CGA MSMB GFAP CNDP1 LTA4H NCAM1 AREG APLP1 CXCL12 PODXL GCG LTA DPP10 PIK3AP1 VTCN1 ENPP2 PLA2G10 PRCP LY75 DDC SPOCK1 FAM3B CCN4 MYOC KLK8 XG STC2 IL15 MMP12 GDF15 FAM3C TNFRSF13C KLK14 PLAT MNDA NTF3 DKK4 PPP3R1 WFIKKN2 CD109 LYPD8 WASF3 BRK1 NELL1 GZMA ANGPTL2 CKMT1B CASP8 VWC2 NCAN ADA NCF2 FEN1 AFP S100P

Column: pr6c00493_si_007.xlsx-Sheet1-Unnamed_2
Genes (166): NFATC3 ATP5PO CD48 PLXNB2 TPP1 IDS BMP4 CEBPB TFPI2 SMOC2 IRAG2 KRT14 GGT1 BID MNDA CD300LG MMP7 SDC4 DCN ATF2 APOH ANGPTL4 PON2 ANGPT1 XG CD209 ADGRG1 APEX1 CTSC VASN DGKZ KLK4 SFTPD SPINK5 FGF21 CXCL14 INPP1 MFGE8 ILKAP CASP8 CPM IDUA TNNI3 IGFBP6 IL6 HLA-DRA UXS1 PSPN LEP CD93 TGM2 PON3 ITGB6 SSC5D CD109 GP1BA ITGAV CES2 LAMP2 SERPINE1 NCF2 PLA2G7 FCGR2B DPEP2 HMOX1 PECAM1 TNFSF11 IL17C OSM KCNIP4 RASA1 LDLR TRAF2 PTEN GCNT1 CCN1 ADGRB3 CDH15 LTA4H PDGFC RET IQGAP2 FABP9 PLA2G10 IL36R DCBLD2 ITM2A PTPRF FABP4 PRDX6 PLA2G15 RNASE3 PTH1R WFDC12 CCL16 TNFSF10 LILRA2 PEAR1 CDH5 TYRO3 PLAT MMP12 MEPE GCG NRTN KIR2DL3 ITGB2 CSF1 LGALS4 SKAP1 ADAMTS15 FABP2 EGFR ADGRE2 CRACR2A PPY TIMP4 EDIL3 NPM1 FGF19 CCL13 IL24 FOLR2 SORD IKZF2 LGALS7B CCS WASF3 LGALS7 TFRC WARS1 NOS3 C1QTNF1 RBP2 FASLG REG4 SIGLEC7 GLO1 GLRX IGFBP7 KLK13 VAT1 SERPINB5 AGRP SEMA4C KLK8 SPINK6 MSMB CCL21 IL1A MARCO CRHBP FRZB PRSS8 LAMA4 ACY1 VWF GALNT10 NTF3 CLEC10A ACTA2 GSTP1 CPE HAGH PLA2G1B FAM3C
